Paper: PMC6383766
Gene lists read by software from the paper's tables and supplementary files (Rummagene). Names were converted to human gene symbols, whatever the organism studied; row order is not kept.

Column: v1.xml-Table_1-Mutant_Gene
Genes (11): MAN2B1, SPR, XIAP, ACAD9, SPG11, SLC26A3, DPP6, EPB41, SLCO2A1, ABCC9, NT5E
